Paper: PMC3415433
Gene lists read by software from the paper's tables and supplementary files (Rummagene). Names were converted to human gene symbols, whatever the organism studied; row order is not kept.

Column: pgen.1002855.s011.xls-Sheet1-Note_1_means_yes_0_means_no
Caption: detrimental effects on the reconstitution potentials of hematopoietic stem/progenitor cells (Figure S3E and see **Text S1**)  Complete list of ICN1-regulated genes and their differential expression in the absence of mir-181ab1. Hierarchical clustering analyses clustered this set of genes into four groups (I, II, III, IV). Ingenuity Pathways Analyses (Ingenuity Systems, www.ingenuity.com) were carried out to determine whether these genes belong to over-represented canonical pathways (p<0.01). miRNA target prediction analyses were also carried out using TargetScan and PicTar and miRanda. The results of pathway and target analyses were denoted as “1” if positive and “0” if negative.(XLS)  Click here for additional data file
Genes (552): TNFAIP3 KMT2B TFRC APOE PLAC8 TBC1D17 ABCE1 SCN2B CCDC88B VPS4B ZKSCAN3 ARMC10 CAPN3 TBC1D8 TMEM80 LCN2 GNG5 H2AJ KRTCAP3 TGFBRAP1 PIK3CA SDHD RAPGEF6 EEF1B2 CD53 NXT2 RHBDL2 VEZF1 MGST3 SLC2A3 SEC11C TAP2 RUNDC3B SMAD3 PHETA2 ARRDC2 LAT COPS8 BCAS2 RNPC3 CRHBP KRT10 SLC35B1 RPL36AL PAICS RETREG1 TLE6 CARD10 GLE1 IRF4 ERH OXCT1 OAT GPATCH4 MINDY2 ACTN1 PTCRA LTF STAT1 NCF4 SLAMF6 TOPORS C3 CD74 IL18R1 TOR2A SNRPN RPL22L1 HSPA5 FRMD6 SH3RF1 ARPC1B METAP2 MAP1LC3B EIF3H SOCS3 SMARCD2 SETD3 DGKG CMPK2 FNTB BHLHE40 MDH2 PGAM1 PGLYRP1 NIPSNAP1 NDUFAF3 AGFG2 GPR156 PLXDC1 TRAT1 RPA3 LY6D TOB2 DNM2 ARL6IP1 SIDT1 GPATCH11 CRK S100A10 NDUFB9 RSU1 MFNG SDF4 EZR NKG7 NDUFB2 SNAPC5 DNAI4 TUBB4B EIF2AK3 SLC20A1 SHARPIN ITPR1 PRDX5 SNRPD3 NRARP WBP2 NT5C DEDD2 NONO LRG1 ERRFI1 METTL6 MMP14 RPL35A TSPAN13 PSMC6 NDUFB4 IRF1 DNAJC6 ISYNA1 RPS3A CYFIP2 HES1 CTSS ID2 MIER1 CLDN4 MIIP DNAJC10 P3H4 SKIC2 ZXDB VBP1 ATP1B1 KTI12 RGS10 AQR MNS1 SARNP LAMTOR2 ATP6AP2 SCN4B FNBP1L CYSLTR2 RPS10 AGFG1 S100A8 CYB5A SLPI WDR13 ARSI ANXA3 IAPP GPR183 TSR1 CLIC1 GFI1 ERAL1 EPAS1 UEVLD HECA EDF1 FCER1G ZBTB22 CCNE2 PRR13 CD47 NFU1 S100A13 AGTRAP WSB1 DYNC2I2 ACVR2B NOTCH3 TMEM108 NPHS2 TUBA1C RPS25 SSBP2 TMED10 TRRAP PATL2 SRSF7 VEZT BLMH PTDSS2 PABPC1 ITM2A CMTM7 FOXO1 KARS1 GCOM1 ZRANB3 NUTF2 ALOX5AP PPP6R3 VDAC2 ISG15 COG6 CAMP CD82 SEL1L SLC7A11 ATP13A1 PRICKLE1 PTCD3 NLRC5 CETN2 STX1A RINL NDUFB5 PIK3R3 KCNH2 YWHAG SSBP1 MXI1 GPR65 TTLL12 MAP3K7 HSD3B2 JUNB SPNS1 CHRNA9 ATP8A2 PA2G4 POLR2K ING2 MAK16 PTPRA CAPN1 LAMC1 SLF2 CORO1C MAP3K8 TMEM109 NEK3 PRDX1 PCBP2 PPA1 TIMP3 VTI1B SLCO4A1 KCNN4 SLC23A2 FAS ERP44 GNL3 PRMT7 HSP90AA1 XCL1 SUGT1 PI4KB TLE1 SHISA5 TCF7L2 MRPL16 ADAM19 IL10 ITK USP3 CD69 PCGF5 ATP5MK PRNP CLEC2D IFITM3 SNRNP200 CDK5R1 SLC35E2B MED1 SLC25A45 RACK1 OSBPL11 SMARCAD1 ALDOA GSTK1 ANKRD50 AHCYL2 CDC123 RRP8 FBXO27 TRAF2 PHLDA1 ALDH1B1 TCOF1 TPX2 IDI2 PRKACB RAD9A BZW2 MAGOHB DHX16 SRGN BUD31 ARID3B CTSB F13A1 TARS1 RPL5 UTP15 CCDC134 CDC26 DNAJC8 DCAF11 CNN3 IGF2 MAP2K5 TTLL11 DENND2D AGRN ISG20 PTPN1 HNRNPU DTX1 SNX10 SNX2 STX16 PYGL PYCARD PRSS2 TXN LITAF RAG2 KCNH3 HEXIM1 NPM3 TIAM1 CLASRP POLH UBE2J1 EVL AHSA1 TRIB2 MLLT11 RASAL1 RSPRY1 BCAT2 DDT S100A9 DDX54 ART4 PHETA1 ANXA1 GRIN2C PDLIM4 TMA7 PSME1 COTL1 TKT CHI3L1 RASA2 ITGB7 UGCG HSPA4 TIA1 PTMA IL2RA TES CDKN2D AFTPH LSM10 NLN CFAP20 ANKS1A PTPRC MYBBP1A ZFP1 RPL7 PRMT2 CD177 SPSB4 ADRB2 LGALS3 ATP5F1A TRAF4 USP25 RUFY2 POLR1C S100A6 EIF1B ACYP2 B2M RALB AGPAT3 CCT8 MYL4 TSC22D2 HACD1 INSL6 DUS2 VPS54 COX7B EMG1 CCNL1 LMO4 DDX3Y IDH1 MAGED2 CDH1 DAPK1 EIF3K CCNO HEYL IFI27L1 H1-2 TOP2B MSH2 HPS6 PBXIP1 PARM1 TBL1X PPP3CC NOTCH1 CCHCR1 SCAF1 ITGA9 CDKN1C NUB1 P2RX1 GPRASP1 SPCS2 PIK3IP1 TSLIG1 RAD21 CHIC2 BOP1 CTNNBIP1 CDC14B TMIE HEY1 MBLAC2 ZBTB14 RGS19 TGFBR1 CALM1 PCNA ACTN2 ROMO1 SLC46A3 SRSF11 INSL5 CACYBP FGF13 TM6SF1 BLCAP MSN CCT5 TYROBP GADD45G CPEB1 TRIM59 TXNRD1 SH3GL3 TDRKH PICALM ZFYVE21 NSFL1C ATP10A TOR3A BCL7A TNFSF8 RCBTB2 TMEM160 FPR2 TMEM203 DSP PPP1R1C H1-10 BROX SNF8 SMOC1 CD160 POM121 LY86 HMGCS2 DTX3 SPECC1L IFITM2 PSMB10 CCL8 DCK RNF19A SLC30A4 CDK5RAP2 UBR1 DNAJC7 PSMB9 RTL6 MMP9 SPG21 AFF1 CD2 TMEM14C DCUN1D5 RELL1 SAV1 IMPA1 MGST1 PSMB5 LYAR YWHAQ DDX39A DENND3 AMPD1 TSC22D3 STXBP5L MMP12 FAAH HCFC1 CASP1 PRPF6 XKRX CCL5 CDK2 ATP5F1E GLRX3 MRPS6 RAB27A SCAMP1 H1-0 TRIM11 PCNX1 RSAD2 RPS5 CDCA7 FOXB1 IDI1 FGFR1OP2 JAML SIRPA EAPP PRPS2 BAX TLK1 HNRNPA1 SLC35D1 ST13 SYTL1 NDUFB10 TM4SF5
